Paper: PMC7995735
Source: Rummagene, which extracts columns of genes from supplementary tables. Genes are given as human symbols even where the study used another organism, and not in the table's order.

Column: NIHMS1606712-supplement-1606712_SuppTable1-4.xlsx-Supplementary_Table_4-Supplementary_Table_4_-_sgRNA_sequences
Caption: Antibodies names, source, and catalogue numbers are described in **Supplmentary Table 1**
Genes (20): G6PD, TPI1, GPD1L, MIOS, GPD1, PRKAA2, FLCN, GPD2, GPI, AXIN1, EIF2AK4, ITFG2, NPRL3, ALDOC, ALDOA, GAPDH, PPP1R12C, ALDOB, KPTN, ATF4

Column: NIHMS1606712-supplement-1606712_SuppTable1-4.xlsx-Supplementary_Table_4-Unnamed_1
Caption: Antibodies names, source, and catalogue numbers are described in **Supplmentary Table 1**
Genes (17): PRKAA2, GAPDH, FLCN, ALDOC, ALDOB, GPD1L, PRKAA1, MIOS, ALDOA, G6PD, NPRL3, GPI, ITFG2, EIF2AK4, TPI1, KPTN, PPP1R12C
